Paper: PMC9046390 (part 2 of 2)
Gene lists read by software from the paper's tables and supplementary files (Rummagene). Names were converted to human gene symbols, whatever the organism studied; row order is not kept.

Column: 41467_2022_30017_MOESM3_ESM.xlsx-Unannotated_3_UTRs-Unnamed_14
Caption: We applied F3UTER to 3’ unannotated intergenic ERs identified by Zhang and colleagues**1**  Supplementary Data 1
Genes (1554): PBLD, MYOM2, ZSCAN23, HSD17B7, DRAP1, EDRF1, CA4, ANXA11, FUNDC1, RIN3, STX11, HCRTR2, MUSK, STAM, RAPGEF2, QKI, IBA57, CDC42EP4, FER, PHACTR3, SLC5A9, SYF2, GFPT1, DPH2, FASTKD2, CHCHD4, NPTXR, PDCD1LG2, BRD2, H2BC12, WSCD2, ARMH4, NCR1, ATG14, HLA-DQA1, ZCCHC9, GGA2, TMEM161B, MOGAT1, UGT8, UBXN2B, ANKFN1, COG6, PRMT3, SOX5, GPAM, CDC73, FAM120AOS, ZFX, MRPS31, SLC35H1, GSR, METTL8, PLD1, ITPRID2, CD300A, NDNF, ARSK, VPS54, GALM, SLC9A2, ZNF74, NFKBIA, C16orf96, GRID2IP, C2orf76, SUDS3, TRA2B, AFAP1L2, ITGB1BP2, CCSAP, KASH5, ST13, MINDY3, GLT1D1, ZNF66, ZBED6, HNRNPA3, TSPAN33, C19orf47, CERS4, DNAJC22, ZNF787, FAM217B, HCFC2, ADGRG7, FAM149A, CLEC14A, HPSE2, KCNJ2, CNOT2, TRIO, OSBPL2, CHST12, CYP27A1, FBLN7, RIMKLA, KCNJ1, RAB6C, CDRT4, ABRA, ZMYM1, XIRP2, FRMPD2, NTF3, KCNA5, RBMX2, SVOP, TYK2, ZNF354B, PPFIBP2, PANK1, TSPAN15, SF3B5, HAND2, PLS3, ZNF813, C7, OLR1, GPC4, SLC24A3, ZNF708, HEMK2, FMO3, TAF1A, TMPRSS4, SLC22A15, CEACAM4, MOV10L1, PTGIR, ZXDA, MSH3, CCNL1, ATP2B3, GPD1L, NSL1, CNTNAP3, NIPBL, TNNT2, UFM1, FXR1, UBQLN4, CDNF, CBLN3, CD6, TRAPPC8, APBB1IP, PSMB1, ZNF487, MSANTD4, TSPO, PLA2G5, CFH, SLC29A1, ENPEP, ZNF527, ARHGEF3, ZFAND4, ASAP3, LAMA4, UMPS, REEP6, ENOX1, ANKDD1A, UBE2D3, DCDC2, DARS2, SDC2, BYSL, XIRP1, SWI5, MMADHC, ACTN2, OTUD1, EXOSC1, NCALD, IL17REL, IGHMBP2, ZBTB7A, MAPK14, GID4, DBF4, UBIAD1, GABRR2, GATA4, PLA2G12A, BCL2A1, SLC27A6, CDH2, PHF7, KCNK5, DNPEP, QPCT, FOXI2, CTSS, USP19, MAP2K7, ZNF773, FN1, SYNJ2, HEATR6, GLO1, AOAH, SEC22A, ABCA3, DDRGK1, HOMER1, DGCR6L, FAM216B, GSTM5, TRPC3, EPGN, PFKFB3, PKIA, ADCY5, SERF1A, FGF12, BEX3, GNA15, ZNF727, GALNT15, RAD23B, ULBP3, OXR1, SAYSD1, TRAF6, PLA2R1, ZNF157, ABTB1, ZNF714, ARRDC2, ANTXR2, BNIP3, PCED1A, UGT2B7, MMGT1, KPNA5, COX7C, ST6GALNAC1, PARP3, VEGFB, GCK, TMCO1, USP33, SLC35B4, COL4A1, SFT2D2, PPP5C, CATSPER3, RAPGEF1, OR13J1, ZNF138, KLHL9, OFD1, SMIM12, RBM41, ANKRD49, TMEM71, NGB, PHTF1, ARPP21, MARCHF1, CUL7, CHRNE, FBXO3, TRPM3, ATCAY, RRP1B, NAPB, SLC35F3, DOHH, PLSCR1, CNTNAP3B, ZFAND2A, SPATA33, RWDD2B, OBSCN, ATP5MG, DSC3, CARD16, CNKSR2, AFG2B, DOCK11, TMEM98, CLHC1, GBP6, RGP1, ARHGAP17, LYPD5, FHIT, TMEM168, KCNK9, ATOH8, CDKL2, TMEM161A, COL9A1, CDH18, TMEM218, GLUD1, SCAMP1, IVL, SEC31B, ACOX3, SEMA3B, LRRC34, NAMPT, KPNA2, LRRTM4, MICAL2, ABCF3, PROSER3, MEGF9, TOMM70, LSM5, VWA5A, TAS2R5, YWHAQ, HAO1, CEP57L1, ZZZ3, KLF2, SCN2A, LIPN, HSPB3, RESF1, ATIC, UBA1, CPE, TMEM132B, GATD1, GADD45G, DDO, FBXO8, APTX, TMEM38A, SC5D, TGFBR2, BAZ2B, C19orf12, SENP2, MOB4, ITGB1, SULT1C4, CNTN6, ELP6, LAMA2, CLDN1, KCNH8, CDK18, CYRIA, ADGRL2, ZSCAN12, CRIPT, UQCRQ, OVCH2, BCO1, SCRG1, ARL14EP, LNPK, DYSF, ANKMY2, CDCA2, SEC61G, ARL16, CLGN, ATAD2, STEAP2, RNLS, H3-5, SERPING1, TMEM215, RBM17, DIO3, PTDSS1, CTNND1, STYK1, ZNF189, TMA16, EFEMP1, CCDC160, RASSF2, VEZT, CRHR2, OR2T8, OSTF1, POLR3C, ADGRB2, SPSB1, TRPC4, EIF5A2, AZIN2, CFLAR, B4GALT6, KIF5B, PFKFB4, ZNF292, TENT2, DAAM1, FOXD2, FHL2, ALDH8A1, ASCC1, NAF1, DHTKD1, ENDOD1, FERMT1, CSRP3, AOPEP, AKAP8, AKAP10, SLC25A15, TMPO, PICALM, VPS41, ALDOB, ZNF211, CREBL2, SUPT3H, FBXL4, GASK1B, ZNF543, TIMM8A, ATP6V1B2, CSGALNACT2, SMAD9, ALOX15, MPZ, ANKRD33B, HK2, HDGFL1, CDK9, CD244, CTSB, FCRL2, TSLIG2, ZAP70, C9orf72, S100B, ATP9A, SLITRK3, RNF40, ZNF34, ABCB9, COL13A1, PLAC9, KIAA1586, TCAIM, GPNMB, CDAN1, GTF3C6, TRHDE, AZIN1, TM9SF2, VCAM1, AKAIN1, ARMCX3, CSNK1G3, B3GALT9, WNT16, C6, SHROOM4, SLC25A48, CDC42EP2, EFCAB13, STIM2, SELENOK, KLHL18, ALDH7A1, ACOT12, ZNF207, CC2D2A, FBXO7, NTRK2, PLEKHA8, NIBAN1, HEYL, SNX19, AGR3, SLC10A2, GPRIN2, EXOG, SF3B3, RPL7, NDFIP1, SUCO, PI4K2B, CLVS2, LRP12, ATP5F1D, FZD2, C3orf52, PPP2R2D, TMEM164, C1QTNF8, ZNF283, PTPN6, DTWD2, SLC9C1, HDAC11, CSF2RA, SP5, PPWD1, H2BC4, DUSP3, MSRB2, KANTR, CXCR1, GPRC5A, ZSCAN31, MELTF, ZDHHC11B, SSBP2, TRHR, IMPA1, RTN2, FGF10, MRPL17, TMEM154, AKR7A2, ZNF234, UTP15, UBALD1, MEOX2, CD93, TINCR, XRCC5, AGPS, PDK3, IRF2BP2, FAM81A, SLC25A28, BCL6B, MLIP, TRAT1, ANKRD22, TTC29, SLC22A9, CHLSN, PSMB9, GPRC5C, MYO18B, MEGF6, AKIRIN2, ZSCAN20, CDH26, GGT5, ZNF75A, ACBD7, NOL10, FRMPD4, SLC2A3, CFHR3, SOS1, GLG1, NPM2, SDHA, GNAQ, GALNT5, ENTPD6, IMP4, MZT1, CFAP46, FGB, KATNAL2, IGSF11, IL17RD, CACNG4, NAGK, CHCHD3, GDF6, FAAH, CD81, ZKSCAN3, RRAGD, FAM50A, FIBIN, SMC3, ANKMY1, F11R, MIPOL1, ZNF136, BTLA, POLE2, CRYZ, SDHAF4, CISD1, GAL3ST3, MVK, OSCP1, UNC79, SLC38A9, ISX, ADCYAP1R1, CFHR5, RETNLB, LGI2, MRPL43, MNX1, LMBRD1, BCAM, GSDMB, DLC1, ADH1B, TOM1, ATP1A2, CD200, AARD, ING2, ANKRD62, LONRF3, DISP3, FAM135B, CUL4A, LHFPL1, PPP2R3B, ARHGEF37, HEY2, NRSN1, ADGRV1, CSTF2, ZRSR2, TFAM, BMP7, AGTPBP1, SNTG1, LRFN3, CYP39A1, ABHD17B, NRG3, AGMO, DECR1, RERG, MED8, ACAD11, AASS, SIN3B, IP6K2, PKD2, ATP10A, CLDN8, ELF1, LSM8, HS1BP3, PCDH7, SYAP1, EIF4E3, METTL2A, LRRC2, HIF1AN, ITGAX, RAMP3, FAM241B, TMEM174, NFRKB, PLEKHD1, SELPLG, FH, RNH1, ATPSCKMT, ZNF568, SULT2B1, POMGNT2, NCK2, MFNG, ARHGAP31, SPOCK3, BTF3L4, PLSCR4, CASP5, BTD, HLA-DQA2, PLA1A, PICK1, ZNF844, ARPC2, NPR1, SLC52A2, SBSPON, HPX, LRRC4C, MYLIP, URAD, YTHDC1, PTPN20, IRAK3, SSBP1, GMPS, KCND2, MPZL2, SYDE2, ARHGAP40, MAGOHB, HOOK2, DEPTOR, OPCML, PML, SNRNP70, MERTK, TLR1, RGS7BP, CLYBL, GOLGA6A, COL19A1, ATP6V1H, SETD7, IFTAP, GSTA3, PCDH17, ZKSCAN4, KRABD3, SAP30, ALK, NT5C1A, POLR1B, MBL2, PDZRN4, TBC1D5, GTF2H2C, PLOD1, SERPINI1, H3C13, COPS2, KBTBD2, RMND1, C1QB, SLAIN1, PRMT2, PAIP2B, COL14A1, PRKX, MRPS30, GK, CAPZA1, NOL6, PNP, WDR75, TGFB2, CEMIP2, EIF3CL, DDX1, WDFY1, IPO11, CYTIP, CPED1, C2CD4B, APP, C20orf96, ARHGAP8, ZMIZ2, FBXO36, VCPKMT, AGFG1, DHX35, TRIM35, AADACL3, FRK, TIGAR, HAPLN2, BRWD3, HLA-DPB1, GGT7, EOLA1, BARX2, MAP4K5, ABCD2, ABCB11, AKR1C2, PTGDR, NEK10, GDAP2, STXBP5L, PLPP4, ABCB1, CARD11, LILRB2, MSRB1, ACTR3, DDX19A, NXPH1, HLA-DQB2, SLC17A2, TRIM58, GRM5, TIAM1, ITPRIP, HLA-DQB1, ZNF620, SMIM8, POFUT3, ZNF404, MEMO1, TTLL12, TCEAL4, NARS1, PDZRN3, HAVCR2, PCNP, DYNC2I1, FIGNL1, WDR31, NHLRC3, LDB3, IQGAP3, FAM120A, AGPAT5, ADH5, TRPC6, SLCO4A1, SAA1, CNTN2, MDGA2, CHI3L1, TTYH3, RCVRN, SERF1B, TMEM18, ABHD15, CYP4F12, FAM110C, HMGN3, FCN2, IGFBPL1, AP5S1, CASP1, ZNF761, SLC2A8, ENSA, GNL3L, KCNK1, C18orf21, PTN, TIMD4, WDFY3, KRT24, SPTBN2, LPAR5, ZFAND1, ZNF676, MAP3K7, CLU, INVS, RARRES1, PRDM6, NTNG1, NSRP1, ERICH1, COA5, GRAMD4, PCDHB2, ZNG1A, SPINK1, C11orf21, ATXN3, TMSB15B, FHL3, SLC30A9, SFRP1, UGP2, WASHC2A, ZMYM4, NETO2, GTF2B, LTBR, PIK3R5, IL1R2, CCND3, STT3B, MZT2A, GPR55, SPG21, LPAR1, RETSAT, CCDC42, SEPTIN7, ZNF737, CPSF2, MRPS10, VAV3, TRAPPC9, PHF20L1, PCP4L1, DDX47, TMPRSS5, ABCB7, NDUFA5, CD47, PHC3, NME5, E2F2, BPNT2, RASA4B, PHYHIP, OSTN, CES4A, SLMAP, PJA1, ANKRD16, SGPP2, TMIGD3, TCAF2, MT1HL1, KCNS3, SPRYD7, CDH9, NSMCE4A, ZNF565, JAK2, SLC28A1, POMP, NMRAL1, TOP1MT, RAP2B, UFL1, VWA2, ZC3H15, MASP1, FGD2, CBX1, SCG2, MAP1LC3B, PDE1A, FGA, UBE2V2, AK5, KNSTRN, RNF11, GEMIN8, RPS15A, STK40, TASL, TMEM138, DIP2A, HGFAC, TCF21, GRAMD1A, SMPDL3A, SNX18, KCNMB4, SPRY3, NOMO1, PITX1, VWA1, KIF1C, RSAD1, ACP3, ABCG1, TSPAN13, TRPC7, SH3BGRL, MRPL3, GBP5, GOLGA8K, SLC36A1, UBC, PARN, TULP2, MAGI3, DSEL, WDTC1, ZNF415, SPRED1, DMXL1, RNF19B, IFIT5, PDE3A, ZNF800, TLN1, EXTL3, ZNF236, RNF216, ORMDL1, PON3, SLC27A4, AVPR1A, BTBD8, FRA10AC1, RALGDS, PABPC1L2A, APLNR, RRM1, UBB, GM2A, TRIM44, NYAP2, AQP1, LGR4, MT1F, LOC102723971, PIP4P2, DPH3, ZNF622, ACOT2, FAM3C, SSH1, RPSA, C11orf91, COL17A1, SGSM1, SOCS2, ZNF557, COBLL1, GSTA1, GATM, TAFA4, PLP1, HACD4, GTF2H2, TAF7, MAGI2, LURAP1, RUBCN, SPRTN, AGA, ERMN, EXOC6B, C5orf22, KCNA4, G6PC1, NEU2, UGT3A1, RAB39A, EGR1, SERAC1, PLA2G4A, DPP8, CLNK, EIF1AD, KAT14, RAPGEF5, RBP5, IGFBP4, CDH1, PABIR3, GABRA4, SGIP1, NEDD4L, PPDPFL, IGF2BP2, SPINDOC, ASGR1, TNKS2, CSRNP3, MUC17, ILDR2, REL, NICOL1, CD300C, IFI16, APOBEC3F, CCNT1, CLEC18C, SYNPO2, TGS1, SLC5A12, SGCB, SRGAP3, CCDC158, CEP128, F5, LRRC31, CBLN2, PPP1R3C, EEF1A1, PPP6C, SPCS3, LURAP1L, NUP93, MSL1, GOLGA8T, EOLA2, NABP1, PPP1R36, SERPINH1, IFI30, RSPH3, USH1C, FOLH1, ZNF398, KATNBL1, SASH3, NRG1, PNPLA5, EXOC2, FHIP2B, ROPN1B, LIPH, GHITM, METAP1, ARK2C, ST6GALNAC5, CERCAM, ZNF98, RBM43, MLPH, ZDHHC9, ARMC9, VCAN, TNIK, PEX13, UTS2R, EGLN1, CYP2C19, PCDHB15, HMGB2, RSPO3, MYBPC1, B3GNT3, ELOVL7, RNF7, PTAFR, DIAPH3, TBC1D19, KLRG2, RANGAP1, COMMD1, SLC25A12, ZNF71, GBE1, MSANTD1, CCRL2, AGAP4, PABPC1L2B, OGDHL, PRRG2, AGXT2, SLC67A2, NTAQ1, MGAT4B, ACSM2A, TMEM135, PAK1IP1, SFRP2, SERPINB9, SPINT3, MUC4, LIPT2, JMJD6, UBQLN2, CLEC18B, RTL8C, CTTNBP2NL, OTUD6B, PLRG1, RBM19, CLIC2, RPP14, ZNF638, DTX2, FLYWCH2, KRCC1, SLC25A43, HMGB1, KLF10, ITLN1, RALGPS2, SPRED2, EDIL3, TACC3, MEAF6, AMY2B, ARL3, C2orf92, PROK2, KBTBD3, AS3MT, ZNF728, MEP1A, ZNF460, PCDH10, CDK20, LFNG, PRKDC, GLRA1, SDHB, PPA2, UQCRC2, SLC10A6, UPF3B, STMN4, EMB, RPP40, FADD, SMYD2, ANKRD13C, FBXO34, SP140L, GPBP1, UBXN10, SOCS5, CCM2L, HLA-A, MRAS, DCLK1, PRR9, CCNO, DLG4, DUSP22, GALNT18, LRP1B, PALS2, PCDHA1, CBS, ATAD1, RETREG1, IL20RB, TXNL4B, SLC17A6, IFNAR1, ADGRE3, ANK3, TAS2R10, BLVRA, CETP, C1QTNF7, LAMTOR3, MB, SENP6, SULT1B1, LUZP2, MEGF11, MUC21, KCTD9, RAMP1, CCKAR, BSND, SLIT2, TOLLIP, CD99, TLR5, CYCS, LILRA1, CTH, CACNG5, GRK1, PIK3CG, LYPD6, TXK, PTPRF, VARS2, THRB, CGA, BHLHE41, TBXAS1, NPIPA1, ARL4D, HNRNPDL, ZBED8, ANKRD44, YWHAZ, N4BP2, HNRNPK, GHRHR, MBOAT1, NIPAL3, SH3BGRL2, TMEM150C, SURF6, PPP1R3G, TTC23L, IFITM1, SPRY1, ACOT4, GIMAP5, GOLGA8Q, LUC7L2, MOGAT3, RAD1, HLA-DRB1, HACE1, CIMIP5, RGS14, PABPC5, JMJD1C, NDUFAF2, MAP7, ATF3, RGS10, ADIPOR2, CES3, EDA2R, NMD3, CPS1, PPP1R12C, ANXA1, BBS12, PDK4, DENR, TTBK1, SERPINI2, ZNF554, ZDHHC21, ASB8, DCAF16, DMRT2, ZFP62, OLFM3, NPY1R, ZNF621, CRISPLD1, NOTCH3, LGR6, FDX1, TUSC3, RND2, ZCCHC4, STBD1, GOLGA8M, HTR1F, STK17B, DHCR24, ZNF573, PDCL3, ZNF169, FRS3, QDPR, ZNF805, VSX1, BRAT1, EMC2, GP2, ZNF317, ST8SIA6, IL22RA1, IL1RAPL1, ECRG4, TAF12, MYADM, FLNA, TVP23B, ISG20L2, CXCL13, LTBP1, ZNF316, ADAMTSL2, DIS3L2, STX7, IQUB, MAP10, FSCN1, SERINC3, PRLHR, H4C11, RAB18, STATH, DPP4, ZNF678, ZNF578, FAT2, FTCDNL1, DHODH, PLXNB1, FYN, TRMT9B, ABLIM2, CLK4, MASTL, GOLGA8O, SERBP1, BOK, TNS4, DHH, EXOSC2, NPAT, MPDZ, RPL34, KCTD3, ZNF852, FOXD4L1, DCTN6, SFMBT1, OPA1, SP140, HLA-DOB, RAPGEF4, LAMP5, PTGFR, FHL5, CDH8, BSN, POLA2, RGPD8, PTGER2, SPIN2B, PSPC1, LTN1, TMT1A, PRPH2, FKBP5, XPNPEP2, FAM110B, DCAF12L2, PLEKHA1, COPS3, ADGRG6, EHD3, EXOC8, DST, GRIA1, URB2, SIAH2, FOSL2, DNAJB5, A4GNT, AFAP1L1, SLC66A1, GRIA2, MMAB, MTF2, ZFAND5, MILR1, KIAA1755, ARL5A, SPIN1, MTCH2, ADK, BIRC6, STRN, ENPP6, RGS22, ENTREP1, RGS9BP, ASB9, ZNF717, LPAR4, TRIM23, LMAN2, WDR27, SCRN3, HSD17B14, ALDH3B2, GPR12, RIDA, GLUL, TRIP11, NMNAT1, FGR, SMC1A, CALB1, PRR5L, ZNF517, ZNF555, IFT25, SACK1E, RFX5, PKHD1L1, SNX13, FAM151B, HAP1, CFAP97, TRMT61A, HSPA4, CETN3, FRRS1, PDE6C, RTL8A, NRXN3, PSMA6, TPST2, ARMCX4, NADK2, LY6E, RILPL2, KBTBD13, NELL2, SFXN4, PTH1R, RGR, SLC25A4, SFPQ, IL13RA1, NOM1, MX1, MFSD6L, S100A2, DRD1, NRIP3, USP25, ANKRD30B, WWP2, MFSD11, SLC6A11, ARSJ, TMEM192, AMD1, APOL3, CNTF, DAPK3, ACACB, SLC52A1, NUDT4B, RNF20, GSDMD, RUFY1, COA4, NMRK2, SMIM17, SART1, PDK1, MBTPS2, C3, TMEM242, GKN2, RPH3AL, USP40, PDE6D, RITA1, RPL18A, RASSF10, OR14I1, MAS1, NOTUM, KCNJ4, TIE1, INSL3, AKNA, TMEM144, RPF1, PTDSS2, NUP62CL, HSPA1B, RBPMS2, CNDP1, DYRK1B, YIPF7, ABCA6, LRIG3, NAA50, SEC24B, UBE2J1, CNPPD1, PIGP, LSM10, RPL11, TRIM27, GLP2R, PNPT1, KLHL1, ALDOA, CDC5L, CCDC69, RCSD1, LTBP4, NSUN4, TRAPPC6B, ALG13, TRMO, JPH2, TOX2, HTR1E, SERPINB4, MTERF3, PRSS1, DBH, SLC16A12
